Paper: PMC5654605
Source: Rummagene, which extracts columns of genes from supplementary tables. Genes are given as human symbols even where the study used another organism, and not in the table's order.

Column: v1.xml-TABLE_2-Diagnosis
Genes (7): AMT BCR EWSR1 FOXP3 MB SH2D1A WAS
